Paper: PMC7073625
Source: Rummagene, which extracts columns of genes from supplementary tables. Genes are given as human symbols even where the study used another organism, and not in the table's order.

Column: jcm-09-00472.nxml--Group
Caption: of the cell membrane by a transmembrane domain, or by a glycosylphosphatidylinositol residue [15] (**Table 1**)  Different matrix metalloproteinases (MMPs) implied in diabetic kidney disease (DKD) and their inhibitors. MMPs and tissue inhibitors of metalloproteinases (TIMPs) expression and characterization is still complex and vary between speciesMMP-1Collagenase 3MMP-2Gelatinase BMMP-3Stromelysin-2MMP-7MMP-14MT5-MMPADAM17Meprin A subunit betaTIMP-1
Genes (6): TIMP3, MEP1B, MMP10, MMP24, MMP9, MMP13

Column: jcm-09-00472.nxml--MMP
Genes (6): MMP3, MMP14, MMP2, MMP9, MMP10, MMP7
